Source: Rummagene, which extracts columns of genes from supplementary tables. Genes are given as human symbols even where the study used another organism, and not in the table's order.

Genes (1469): AARS1, ABCC1, ABCC5, ABCE1, ABCF1, ABHD10, ABHD14B, ACAA1, ACAA2, ACADVL, ACAN, ACAT1, ACBD3, ACIN1, ACLY, ACO1, ACO2, ACOT7, ACOT9, ACP1, ACSL3, ACSL6, ACTB, ACTBL2, ACTG1, ACTN1, ACTN4, ACTR1A, ACTR1B, ACTR2, ACTR3, ADAM10, ADAM9, ADAMTS1, ADAMTSL1, ADD1, ADD3, ADH5, ADIRF, ADK, ADPRS, ADRM1, AFG2B, AGAP3, AGPS, AHCY, AHNAK, AHNAK2, AIDA, AIMP1, AK1, AK2, AK3, AK4, AKAP12, AKR1A1, AKR1B1, AKR1C3, AKR7A2, ALCAM, ALDH18A1, ALDH1A3, ALDH1B1, ALDH1L2, ALDH2, ALDH3A2, ALDH7A1, ALDH9A1, ALDOA, ALDOC, ALOX15B, ALPL, ALYREF, AMPD3, ANK2, ANKFY1, ANKRD24, ANKRD34C, ANP32E, ANPEP, ANTXR2, ANXA1, ANXA11, ANXA4, ANXA5, ANXA6, ANXA7, AP1B1, AP2A1, AP2A2, AP2B1, AP2M1, AP2S1, APBB1IP, APEX1, API5, APMAP, APOB, APOC3, APRT, ARCN1, ARF4, ARF5, ARF6, ARHGAP1, ARHGDIA, ARHGEF11, ARHGEF38, ARL6IP5, ARMCX3, ARPC1B, ARPC2, ARPC3, ARPC5, ARSA, ASAH1, ASAP2, ASCL5, ASPH, ASS1, ATIC, ATL3, ATM, ATOX1, ATP11A, ATP1A1, ATP1B3, ATP2A2, ATP2B1, ATP2B4, ATP5F1A, ATP5F1B, ATP5F1C, ATP5F1D, ATP5ME, ATP5MK, ATP5PD, ATP5PF, ATP5PO, ATP6AP1, ATP6V1A, ATP6V1B2, ATP6V1E1, ATP6V1H, ATP8B3, ATRX, ATXN10, BAG2, BAG3, BANF1, BASP1, BAX, BCAP31, BCAT1, BCL2L13, BCLAF1, BIN1, BLVRA, BLVRB, BPIFB1, BRI3BP, BSG, BST1, BTF3, BTF3L4, BZW1, C11orf68, C1QBP, C1orf198, C6orf163, CACNA2D4, CACYBP, CALD1, CALHM5, CALR, CALU, CAMK2D, CAND1, CANX, CAP1, CAP2, CAPG, CAPN1, CAPN2, CAPNS1, CAPRIN1, CAPZA1, CAPZA2, CAPZB, CARHSP1, CARM1, CARS1, CAST, CAT, CAV1, CAVIN1, CAVIN2, CAVIN3, CBR1, CBR3, CBX3, CCDC146, CCDC160, CCDC180, CCDC50, CCDC6, CCDC80, CCN1, CCN2, CCR7, CCT2, CCT3, CCT4, CCT5, CCT6A, CCT6B, CCT7, CCT8, CD109, CD151, CD248, CD44, CD47, CD59, CD63, CD68, CD81, CD9, CD99, CD99L2, CDC37, CDC40, CDC42, CDC42BPB, CDC42EP2, CDC42EP3, CDC42EP4, CDH13, CDK5RAP2, CDKN1A, CDV3, CEMIP, CEP170, CEP43, CERCAM, CFL1, CFL2, CHD5, CHI3L1, CHMP1A, CHMP4B, CHMP5, CIRBP, CKAP4, CKAP5, CKB, CLCC1, CLEC3B, CLIC1, CLIC3, CLIC4, CLIP1, CLTA, CLTC, CMPK1, CNBP, CNDP2, CNN1, CNN2, CNN3, CNOT12, CNP, CNPY2, CNRIP1, COBLL1, COL12A1, COL1A1, COL1A2, COL2A1, COL3A1, COL6A1, COL6A2, COL6A3, COL9A3, COLGALT1, COMP, COPA, COPB1, COPB2, COPE, COPG1, COPS3, COPS5, COPS7A, COPZ1, COPZ2, CORO1B, CORO1C, COTL1, COX4I1, COX5A, COX5B, COX7A2, CP, CPB1, CPNE1, CPNE3, CPPED1, CPQ, CPT1A, CRABP2, CRIP2, CRK, CRKL, CRTAP, CRYAB, CRYZ, CS, CSDE1, CSE1L, CSMD2, CSPG4, CSRP1, CSRP2, CSTB, CTNNA1, CTNNB1, CTNND1, CTSA, CTSB, CTSC, CTSD, CTSL, CTSZ, CTTN, CUL4B, CUTA, CYB5A, CYB5B, CYB5R3, CYBRD1, CYCS, CYFIP1, CYP1B1, CYRIB, DAB2, DAD1, DARS1, DBI, DBN1, DBNL, DCLK1, DCN, DCTN2, DDAH1, DDAH2, DDB1, DDOST, DDR2, DDX17, DDX20, DECR1, DEK, DENR, DHRS7, DHX9, DIO2, DKC1, DLD, DLST, DNAH11, DNAJB4, DNAJC5, DNM1L, DNM2, DPP3, DPP4, DPP6, DPP7, DPYSL2, DPYSL3, DSP, DST, DSTN, DTD1, DUT, DYNC1H1, DYNC1I2, DYNC1LI1, DYNC1LI2, DYNLL1, DYNLL2, ECH1, ECHS1, EDEM2, EEA1, EEF1B2, EEF1D, EEF1G, EEF2, EFEMP1, EFHD2, EFNB1, EGFR, EHBP1, EHD1, EHD2, EIF2S1, EIF2S2, EIF3A, EIF3B, EIF3D, EIF3E, EIF3F, EIF3G, EIF3H, EIF3I, EIF3J, EIF3L, EIF4A1, EIF4A2, EIF4A3, EIF4B, EIF4G1, EIF4G2, EIF4H, EIF5, EIF5B, EIF6, ELMO2, ELOC, EMD, EMILIN2, ENAH, ENDOD1, ENG, ENO1, ENSA, EPB41L2, EPB41L3, EPDR1, EPHX1, EPN1, EPRS1, EPS15, EPS15L1, EPS8L2, ERGIC1, ERH, ERLIN1, ERP29, ERP44, ERVMER34-1, ESD, ESYT1, ESYT2, ETFA, ETFB, ETHE1, EWSR1, EXOC4, EZR, FABP3, FAM114A1, FAM120A, FAM162A, FAM50A, FAP, FARP1, FARSA, FARSB, FAS, FASN, FAT2, FAU, FBLN1, FBLN2, FBN1, FBXL13, FERMT2, FERMT3, FGL2, FH, FHIP2A, FHL1, FHL2, FIS1, FKBP10, FKBP11, FKBP3, FKBP4, FKBP9, FLII, FLNA, FLNB, FLNC, FLOT1, FLOT2, FN1, FSCN1, FSTL1, FTH1, FUBP1, FUCA1, FYCO1, G3BP1, G6PD, GAA, GANAB, GAPDH, GART, GBA1, GBE1, GCLM, GDA, GDF15, GDI1, GDI2, GFPT1, GGH, GJA1, GLB1, GLIPR2, GLO1, GLOD4, GLRX, GLRX3, GLS, GMFB, GMPPA, GNAI2, GNAS, GNB1, GNB2, GNB4, GNG12, GNS, GOLGA5, GOLIM4, GORASP2, GOT1, GOT2, GPI, GPNMB, GPX1, GREM1, GRHPR, GRPEL1, GSDME, GSN, GSR, GSS, GSTK1, GSTM2, GSTM3, GSTO1, GSTP1, GYG1, GYPC, GYS1, H1-0, H1-5, H4C1, H6PD, HACD3, HADHA, HADHB, HCCS, HDGF, HDLBP, HEATR5A, HEATR6, HEBP1, HEBP2, HECTD1, HEXB, HIBADH, HIGD1A, HIKESHI, HINT1, HK1, HLA-A, HLA-B, HLA-DQA1, HM13, HMGA2, HMGB4, HMGN1, HMGN2, HMOX1, HNRNPA3, HNRNPAB, HNRNPD, HNRNPDL, HNRNPH1, HNRNPH3, HNRNPK, HNRNPL, HNRNPM, HNRNPR, HNRNPU, HP1BP3, HPRT1, HRNR, HSBP1, HSD17B11, HSD17B12, HSD17B4, HSDL2, HSP90AA1, HSP90AB1, HSP90B1, HSPA2, HSPA4, HSPA5, HSPA8, HSPA9, HSPB1, HSPB6, HSPD1, HSPG2, HTATSF1, HTR1E, HTRA1, HUWE1, HYOU1, IARS1, IARS2, IDH1, IDH2, IER3IP1, IFI16, IFI30, IFIT1, IFIT3, IFNL4, IFT56, IGF2, IGFBP3, IGFBP5, IGFBP6, IGFBP7, IGLON5, IKBIP, ILF2, ILF3, ILK, IMMT, IMPDH2, IMPG2, IPO5, IPO7, IQGAP1, IQUB, ITGA11, ITGA5, ITGA7, ITGAV, ITGB1, ITGB3, ITGB5, ITPK1, ITPRIP, JPT1, KANK2, KARS1, KATNAL2, KCNH6, KCTD12, KHSRP, KIF20A, KIF5B, KIFC1, KLC1, KLC4, KPNA3, KPNB1, KRT1, KRT10, KRT12, KRT14, KRT16, KRT18, KRT19, KRT2, KRT31, KRT7, KRT9, KRTCAP2, KTN1, KYAT3, LAMA4, LAMB2, LAMC1, LAMC2, LAMP1, LAMTOR1, LAP3, LARS1, LASP1, LCE3E, LDHA, LDHB, LETM1, LGALS1, LGALS3, LGALS3BP, LGMN, LIMA1, LMAN1, LMCD1, LMNA, LMNB1, LMNB2, LMO7, LMOD1, LONP1, LOX, LPAR1, LPP, LRP1, LRP2, LRPPRC, LRRC47, LRRC57, LRRC59, LRRFIP1, LRTM3, LSM3, LTA4H, LUC7L2, LXN, LZIC, MACF1, MACROH2A1, MANF, MAP1A, MAP1B, MAP1S, MAP2K3, MAP4, MAPK1, MAPK1IP1L, MAPK3, MAPK7, MAPRE1, MARCKS, MARCKSL1, MAT2A, MATR3, MAVS, MBOAT7, MCTS1, MDH1, MDH2, MELTF, METAP2, METTL5, MFGE8, MGST1, MGST3, MIEN1, MIF, MLEC, MMP14, MNAT1, MOGS, MOXD1, MPI, MPRIP, MPZL1, MRC2, MRPS35, MSN, MT-CO2, MTAP, MTDH, MTHFD1, MTPN, MTREX, MVP, MX1, MXRA5, MXRA7, MYADM, MYH10, MYH14, MYH9, MYL6, MYL9, MYLK, MYO1B, MYO1C, MYO1D, MYO1E, MYO6, MYOF, MYOM1, NAA10, NACA, NAGK, NAGPA, NAMPT, NANS, NAP1L1, NAP1L4, NAPA, NARS1, NAXE, NBEA, NCEH1, NCKAP1, NCKAP5, NDRG1, NDUFB11, NDUFB6, NDUFS1, NDUFS3, NDUFV2, NEB, NECAP2, NEGR1, NEK11, NEK7, NENF, NEXN, NIBAN2, NIT2, NKRF, NME1, NMT1, NMT2, NNMT, NONO, NOTCH2, NPC1L1, NPC2, NPEPL1, NPEPPS, NPM1, NPR3, NQO1, NQO2, NRBP1, NSF, NSFL1C, NSUN2, NT5E, NTN1, NUCLEOLIN, NUDC, NUDT5, NUTF2, OAT, OBSCN, OCIAD1, OGDH, OPTN, OR14K1, OR6C3, OSBP, OSBPL6, OSBPL8, OSTF1, OTUB1, OTUD7A, OXCT1, OXSR1, P3H1, P4HA1, P4HA2, P4HB, PA2G4, PAFAH1B1, PAFAH1B2, PAICS, PAK2, PALLD, PALM, PALM2AKAP2, PAPSS2, PARK7, PARVA, PAWR, PCBP1, PCBP2, PCK2, PCMT1, PCNA, PCSK4, PCYOX1, PCYT2, PDAP1, PDCD6, PDCD6IP, PDGFRB, PDHB, PDIA3, PDIA4, PDIA5, PDIA6, PDLIM1, PDLIM2, PDLIM4, PDLIM5, PDLIM7, PDXK, PEA15, PEBP1, PEPD, PFDN2, PFDN6, PFKL, PFKP, PFN1, PFN2, PGAM1, PGD, PGK1, PGLS, PGM1, PGM3, PGM5, PGRMC1, PGRMC2, PHB1, PHB2, PHGDH, PHPT1, PICALM, PITPNA, PITPNB, PKM, PLA2G2A, PLAA, PLBD2, PLCD1, PLEC, PLEKHO2, PLIN2, PLIN3, PLIN5, PLOD1, PLOD2, PLOD3, PLP2, PLPP3, PLS3, PLXNB2, PNP, PODXL, POLI, PON2, POR, POSTN, POU5F1B, PPA1, PPARGC1B, PPFIA4, PPFIBP1, PPIB, PPIC, PPL, PPP1R12A, PPP1R12C, PPP1R14B, PPP2R1A, PRAF2, PRCP, PRDX1, PRDX2, PRDX3, PRDX4, PRDX5, PRDX6, PREP, PRKAA1, PRKAR1A, PRKAR2B, PRKCSH, PRKDC, PRMT1, PRMT5, PROCR, PRSS1, PRSS23, PRUNE2, PSAP, PSAT1, PSMA1, PSMA2, PSMA3, PSMA4, PSMA5, PSMA6, PSMB1, PSMB2, PSMB3, PSMB4, PSMB5, PSMB6, PSMC1, PSMC2, PSMC3, PSMC4, PSMC5, PSMC6, PSMD1, PSMD11, PSMD12, PSMD13, PSMD14, PSMD2, PSMD3, PSMD5, PSMD7, PSMD9, PSME1, PSME2, PSME3, PTBP1, PTER, PTGES, PTGES3, PTGIS, PTGR1, PTMA, PTMS, PTPN11, PTPRH, PTTG1IP, PTX3, PURA, PURB, PXN, PYCARD, PYGB, PYM1, QDPR, QSOX1, RAB10, RAB13, RAB14, RAB1A, RAB1B, RAB21, RAB23, RAB2A, RAB2B, RAB32, RAB34, RAB35, RAB3B, RAB5B, RAB5C, RAB7A, RAB8A, RABEP2, RACK1, RAD23B, RAI14, RALA, RALB, RAN, RANGAP1, RAP1B, RAP2B, RARS1, RBM27, RBM39, RBX1, RCN1, RCN2, RCN3, RDH10, RDX, RECK, RECQL, REEP5, RELA, RER1, REXO2, RFTN1, RGN, RGS14, RHOG, RHOV, RIC8A, RIMS1, RNH1, RNPEP, ROCK2, RPL10, RPL10A, RPL11, RPL12, RPL13, RPL14, RPL15, RPL18, RPL18A, RPL19, RPL22, RPL23, RPL23A, RPL24, RPL27A, RPL28, RPL29, RPL3, RPL30, RPL31, RPL34, RPL35, RPL36, RPL37A, RPL38, RPL4, RPL5, RPL6, RPL7, RPL7A, RPL8, RPL9, RPLP1, RPLP2, RPN1, RPN2, RPS11, RPS12, RPS13, RPS14, RPS16, RPS17, RPS18, RPS19, RPS2, RPS20, RPS21, RPS24, RPS25, RPS26, RPS27L, RPS28, RPS3, RPS3A, RPS4X, RPS5, RPS6, RPS7, RPS8, RPS9, RPSA, RRAS, RRAS2, RRBP1, RSL1D1, RSU1, RTCB, RTN3, RTN4, RTRAF, RUFY1, RUVBL1, RUVBL2, S100A10, S100A11, S100A13, S100A16, S100A4, S100A6, SAE1, SARNP, SBDS, SCARB2, SCFD1, SCG2, SCP2, SCRN1, SCUBE3, SCYL1, SDHA, SDHB, SEC13, SEC22B, SEC23A, SEC24C, SEC24D, SEC31A, SEC61A1, SELENBP1, SEMA3C, SEMA3F, SEMA7A, SEMG2, SERBP1, SERPINB1, SERPINB2, SERPINB6, SERPINE1, SERPINE2, SERPINF1, SERPINH1, SFN, SFPQ, SFXN1, SGCD, SGTA, SH3BGRL, SH3BGRL3, SH3D19, SH3GL1, SHANK3, SHMT2, SIRPA, SKP1, SLC13A5, SLC16A3, SLC1A5, SLC25A1, SLC25A11, SLC25A3, SLC25A5, SLC25A6, SLC3A2, SLC75A1, SLC7A5, SLIT3, SMARCC2, SMC1A, SNAP23, SNAPIN, SNCG, SND1, SNRNP70, SNRPD2, SNRPF, SNU13, SNX1, SNX18, SNX2, SNX3, SNX5, SNX6, SNX9, SOD1, SOD2, SOD3, SORBS1, SORBS2, SPAG9, SPARC, SPCS2, SPNS1, SPR, SPTAN1, SPTBN1, SQOR, SRGAP1, SRGN, SRI, SRM, SRP19, SRP68, SRP72, SRPRA, SRPRB, SRSF1, SRSF2, SRSF9, SSB, SSBP1, SSR1, SSR3, SSR4, STAM, STAT1, STAT2, STAU1, STIM1, STIP1, STK39, STOM, STOML2, STRAP, STS, STT3A, STT3B, STX12, STX7, STXBP1, SUCLG2, SVIL, SWAP70, SYNCRIP, SYNE1, SYNE3, SYNPO2, SYPL1, SYT3, TACC1, TAGLN, TAGLN2, TALDO1, TARS1, TAX1BP3, TBC1D2, TBC1D9B, TBCB, TBL2, TCP1, TES, TFG, TFPI2, TFRC, TGFBI, TGFBR1, TGM2, TGOLN2, THBS1, THBS4, THRAP3, THSD4, THY1, TIAM1, TIGAR, TIMM50, TIMP3, TKT, TLE5, TLN1, TMCO5A, TMED10, TMED2, TMED9, TMEM106B, TMEM109, TMEM119, TMEM131, TMEM165, TMEM184A, TMEM263, TMEM43, TMOD3, TMPO, TMSB10, TMT1B, TMX3, TMX4, TNC, TNFAIP2, TNPO1, TNXB, TOLLIP, TOM1, TOMM22, TONSL, TOR1AIP1, TP53I11, TPD52L2, TPI1, TPM1, TPM3, TPM4, TPP1, TPP2, TPT1, TRADD, TRIM28, TRIM29, TRIM7, TRIOBP, TRPC4, TSG101, TSN, TTN, TUBA1B, TUBA4A, TUBAL3, TUBB, TUBB3, TUBB4A, TUBB4B, TUBB6, TUBB8, TUBGCP3, TUFM, TWF1, TXLNA, TXN, TXNDC12, TXNDC5, TXNL1, TXNRD1, TYMP, U2AF2, UACA, UAP1, UBA1, UBA2, UBAC2, UBAP2L, UBE2E2, UBE2L3, UBE2M, UBE2N, UBQLN1, UBQLN2, UBXN1, UBXN4, UCHL1, UCHL3, UFM1, UGDH, UGGT1, UGP2, UQCRB, UQCRC1, UQCRC2, USF2, USO1, USP14, USP5, UTRN, VAMP3, VAPA, VAPB, VARS1, VASN, VASP, VAT1, VBP1, VCL, VCP, VDAC1, VDAC2, VIM, VKORC1, VPS26A, VPS35, VPS4A, VWA3B, WARS1, WASF1, WDR1, XIRP2, XPNPEP1, XPO1, XPOT, XRCC5, XRCC6, YAP1, YARS1, YBX1, YBX3, YIPF5, YKT6, YWHAB, YWHAE, YWHAG, YWHAH, YWHAQ, YWHAZ, ZC3HAV1, ZMPSTE24, ZNF318, ZNF563, ZNF573, ZYX
Column: elife-103332-supp7.xlsx-Supplementary_table_1-Unnamed_6

Genes (1121): AARS1, ABCC1, ABCE1, ABHD14B, ACAA1, ACAA2, ACADVL, ACAN, ACAT1, ACBD3, ACKR4, ACLY, ACO2, ACOT7, ACTB, ACTG1, ACTN1, ACTN4, ACTR1A, ACTR2, ACTR3, ADD1, ADD3, ADH5, ADIRF, ADK, AFF4, AFP, AGTPBP1, AHCY, AHNAK, AHNAK2, AK1, AK2, AK3, AK4, AKAP12, AKR1A1, AKR1B1, AKR1C3, AKR1D1, AKR7A2, ALCAM, ALDH1A3, ALDH7A1, ALDH9A1, ALDOA, ALDOC, ANGPTL4, ANKRD62, ANO10, ANP32B, ANPEP, ANXA1, ANXA11, ANXA4, ANXA5, ANXA6, ANXA7, AP2A1, AP2A2, AP2B1, AP2M1, AP2S1, AP3B1, AP3D1, APBB1IP, APEH, APMAP, APOB, APRT, ARCN1, ARF4, ARF6, ARHGAP1, ARHGDIA, ARHGEF7, ARL1, ARL6IP5, ARPC1B, ARPC2, ARPC3, ARPC5, ARPC5L, ARPP19, ARSA, ARSB, ASAH1, ASPH, ASS1, ATG3, ATL3, ATP1B3, ATP2A2, ATP2B4, ATP5F1A, ATP5F1B, ATP5F1C, ATP5F1D, ATP5IF1, ATP5ME, ATP5MG, ATP5PB, ATP5PO, ATP6V0D1, ATP6V1A, ATP6V1B2, B2M, BAG2, BANF1, BASP1, BCAP31, BET1, BLVRB, BNIP2, BOLA2, BRF1, BSG, BST1, BZW1, C1QBP, C1orf198, CACNB3, CACYBP, CALD1, CALR, CALU, CAMK2D, CAND1, CANX, CAP1, CAPG, CAPN1, CAPN2, CAPNS1, CAPZA1, CAPZA2, CAPZB, CARMIL3, CARS1, CAST, CAT, CAV1, CAVIN1, CAVIN3, CBR1, CBX1, CBX3, CCDC80, CCDC93, CCN1, CCN2, CCS, CCSAP, CCT2, CCT3, CCT4, CCT5, CCT6A, CCT7, CCT8, CD109, CD151, CD248, CD44, CD47, CD59, CD63, CD81, CD9, CD99, CDC37, CDC42, CDH11, CDH13, CDV3, CEMIP, CEP170, CEP295, CETP, CFAP43, CFL1, CFL2, CHAF1A, CHD8, CHMP1A, CHMP4B, CHMP5, CHRNA2, CIRBP, CKAP4, CKB, CLDN11, CLEC3B, CLIC1, CLIC4, CLK3, CLTC, CMPK1, CNDP2, CNIH4, CNN1, CNN2, CNN3, CNOT12, CNP, CNPY2, COL12A1, COL1A1, COL3A1, COL6A1, COL6A2, COL6A3, COLGALT1, COMMD8, COMT, COPA, COPB1, COPB2, COPG1, COPS3, COPZ1, CORO1B, CORO1C, COTL1, COX4I1, COX5B, COXFA4L2, CPNE1, CPNE3, CPNE4, CRIP2, CRTAP, CRYAB, CRYZ, CS, CSK, CSPG4, CSRP1, CSTB, CTSA, CTSB, CTSD, CTSZ, CTTN, CUTA, CYB5A, CYB5B, CYB5R1, CYB5R3, CYBRD1, CYCS, CZIB, DAB2, DARS1, DBI, DBN1, DCTD, DCTN2, DDAH1, DDAH2, DDB1, DDOST, DDX1, DECR1, DEPDC4, DHRS3, DHRS7B, DHX9, DLST, DNAJC13, DNM1L, DNM2, DPP4, DPP7, DPYSL2, DPYSL3, DSTN, DYNC1H1, DYNLL1, ECH1, ECHS1, EDF1, EEA1, EEF1B2, EEF1D, EEF1G, EEF2, EFEMP1, EFHD2, EHBP1, EHD2, EIF2S1, EIF3A, EIF3B, EIF3D, EIF3E, EIF3F, EIF3G, EIF3H, EIF3I, EIF3K, EIF3L, EIF3M, EIF4A1, EIF4A2, EIF4A3, EIF4B, EIF4E, EIF4G1, EIF4H, EIF5B, ELK3, ELOB, ELOC, EMC1, ENAH, ENDOD1, ENG, ENO1, ENO2, EPB41L2, EPB41L3, EPDR1, EPHX1, EPRS1, ERGIC1, ERH, ERP29, ERP44, ESD, ESYT1, ESYT2, ETF1, EXOSC10, FABP3, FABP5, FAM114A1, FAM117A, FAM120A, FAM13C, FAM227A, FARSB, FASN, FAU, FBLN1, FBLN2, FBN1, FERMT2, FGF2, FH, FHAD1, FHDC1, FHL1, FHL2, FKBP10, FKBP11, FKBP2, FKBP3, FKBP9, FLII, FLNA, FLNB, FLNC, FN1, FSCN1, FSTL1, FTL, FUBP1, FUS, FXR1, G6PD, GAA, GALNS, GAMT, GANAB, GAPDH, GATD3, GBA1, GBA3, GBE1, GCLM, GDI1, GDI2, GET3, GFPT1, GJA1, GLIPR2, GLO1, GLOD4, GLRX, GLRX3, GLS, GLS2, GMFB, GNAI2, GNAS, GNAT1, GNB1, GNB2, GNG12, GNPDA1, GNPNAT1, GNS, GOLGA5, GOLGA6L2, GOT1, GPATCH4, GPC3, GPI, GPNMB, GPS1, GPX1, GREM1, GRHPR, GRN, GSN, GSR, GSS, GSTK1, GSTM3, GSTO1, GSTP1, GYG1, H1-0, H1-5, H3-7, H3C1, H4C1, H6PD, HACD3, HACL2, HADH, HADHA, HADHB, HDAC7, HEBP1, HEBP2, HERC1, HEXA, HEXB, HGS, HINT1, HK1, HLA-A, HMGA1, HMOX1, HNRNPA0, HNRNPA3, HNRNPAB, HNRNPD, HNRNPH1, HNRNPH3, HNRNPK, HNRNPM, HNRNPU, HPCAL4, HSD17B10, HSD17B12, HSD17B4, HSP90AA1, HSP90AB1, HSPA4, HSPA5, HSPA8, HSPA9, HSPB1, HSPB6, HSPD1, HSPG2, HTRA1, HYOU1, IARS1, IDH1, IDH2, IFI16, IFIH1, IGF2, IGFBP3, IGFBP5, IKBIP, ILF2, ILF3, ILK, IMMT, IMPDH1, IPO5, IPO7, IQGAP1, IQGAP2, IRAK1BP1, ITGA5, ITGA7, ITGAV, ITGB1, ITGB5, ITGB6, IVD, KALRN, KANK2, KATNAL2, KCTD12, KDM2A, KIF16B, KMT2A, KPNB1, KRT1, KRT10, KRT16, KRT2, KRT5, KRT7, KRT9, KTN1, L1TD1, LAMB2, LAMB4, LAMP1, LAMP2, LANCL1, LAP3, LARS1, LASP1, LATS2, LDHA, LDHB, LEKR1, LGALS1, LGALS3, LIMA1, LMAN1, LMCD1, LMNA, LMNB2, LMO7, LOX, LPCAT2, LPIN1, LPP, LRP1, LRRC49, LRRC59, LRRD1, LRRN4CL, LSM3, LTA4H, MANF, MAP1A, MAP1B, MAP2K2, MAP4, MAPK1, MAPK15, MAPK1IP1L, MAPK3, MAPRE1, MARCKS, MAVS, MCFD2, MCU, MDH1, MDH2, MDN1, MFGE8, MGST1, MIF, MIGA1, MORN5, MRC2, MSN, MT-ATP6, MTAP, MTDH, MTERF3, MTHFD1, MTMR8, MTPN, MVP, MXRA8, MYADM, MYDGF, MYH10, MYH14, MYH9, MYL6, MYL9, MYLK, MYO1B, MYO1C, MYO1D, MYOF, NACA, NAGA, NAGK, NAMPT, NANS, NAP1L1, NAPA, NARS1, NDRG1, NDUFS2, NEK7, NENF, NEXN, NFE2L2, NIBAN2, NIN, NIT2, NLRP7, NMT1, NNMT, NNT, NPC2, NPM1, NQO1, NRCAM, NSF, NT5C2, NT5E, NUCB1, NUCKS1, NUCLEOLIN, NUDC, NUDT5, NUTF2, OAS1, OCEL1, OCIAD2, OGT, OLA1, OPLAH, OTOF, OTUB1, OXCT1, OXSR1, P4HA1, P4HA2, P4HB, PA2G4, PABPC4, PAFAH1B1, PAFAH1B2, PAICS, PALLD, PALM, PALM2AKAP2, PAPSS2, PARK7, PARVA, PCBP1, PCMT1, PCNA, PCYOX1, PDAP1, PDCD6IP, PDGFRB, PDHA1, PDIA3, PDIA4, PDIA5, PDIA6, PDLIM1, PDLIM2, PDLIM4, PDLIM5, PDLIM7, PDXK, PEA15, PEAK1, PEBP1, PEPD, PFDN1, PFDN2, PFDN6, PFKL, PFKM, PFKP, PFN1, PFN2, PGD, PGK1, PGLS, PGM1, PGRMC2, PHB1, PHGDH, PHIP, PI16, PICALM, PKM, PLA2G2A, PLBD2, PLCD1, PLEC, PLIN2, PLIN3, PLOD2, PLPP3, PLS3, POF1B, POR, PPA1, PPIA, PPIB, PPIE, PPP1CB, PPP1R12A, PPP1R14B, PPP2R1A, PRCP, PRDX1, PRDX2, PRDX3, PRDX4, PRDX5, PRDX6, PRKCSH, PRKDC, PRMT1, PROCR, PRRC1, PRSS23, PSAP, PSAT1, PSMA1, PSMA3, PSMA4, PSMA5, PSMA6, PSMA7, PSMB1, PSMB3, PSMB4, PSMB6, PSMB7, PSMC1, PSMC2, PSMC4, PSMC5, PSMC6, PSMD1, PSMD10, PSMD12, PSMD13, PSMD14, PSMD2, PSMD3, PSMD4, PSMD5, PSMD6, PSMD9, PSME1, PSME2, PSMF1, PTBP1, PTGES, PTGES3, PTGIS, PTMA, PTRH2, PTX3, PURA, PVR, PXN, PYGB, PYGL, RAB11FIP5, RAB14, RAB19, RAB21, RAB23, RAB32, RAB3B, RAB3GAP2, RAB5A, RAB5C, RAB7A, RABEP1, RACK1, RAD23A, RAD23B, RAI14, RALY, RAN, RANBP1, RAP1A, RAP1B, RARS1, RCN1, RCN2, RCN3, RDH10, RDX, RECK, REEP5, REXO2, RFTN1, RGSL1, RHOC, RNH1, RNPEP, RPL10A, RPL11, RPL12, RPL13, RPL14, RPL18, RPL18A, RPL19, RPL21, RPL22, RPL23, RPL23A, RPL24, RPL27, RPL28, RPL3, RPL30, RPL31, RPL32, RPL34, RPL35, RPL35A, RPL36, RPL38, RPL4, RPL5, RPL6, RPL7, RPL7A, RPL8, RPL9, RPLP1, RPLP2, RPN1, RPN2, RPS11, RPS12, RPS13, RPS14, RPS15, RPS15A, RPS16, RPS17, RPS18, RPS19, RPS2, RPS20, RPS21, RPS23, RPS24, RPS25, RPS26, RPS28, RPS29, RPS3, RPS3A, RPS4X, RPS5, RPS6, RPS7, RPS8, RPS9, RPSA, RRAS, RRAS2, RRBP1, RSU1, RTCB, RTN1, RTN3, RTN4, RUFY1, RUVBL1, RUVBL2, S100A10, S100A11, S100A13, S100A16, S100A4, S100A6, SBNO1, SCARB2, SCGB1D2, SCP2, SCRN1, SCUBE3, SDF4, SDHA, SEC13, SEC22B, SEC23A, SEC23IP, SEC24D, SEC31A, SEC61B, SEC61G, SEC63, SELENBP1, SERBP1, SERPINB1, SERPINE1, SERPINE2, SERPINH1, SETD7, SFN, SFPQ, SFXN1, SFXN3, SGCD, SH2D4B, SH3BGRL, SH3BGRL3, SH3D19, SH3GL1, SHANK2, SHMT2, SKP1, SLC1A5, SLC25A1, SLC25A24, SLC25A3, SLC25A4, SLC25A5, SLC25A6, SLC3A2, SLFN14, SLIT3, SMC1A, SMS, SNAP23, SND1, SNRPC, SNTB2, SNX18, SNX2, SNX3, SNX6, SNX9, SOD1, SOD2, SORBS2, SPARC, SPCS1, SPCS2, SPCS3, SPTAN1, SPTBN1, SQOR, SRCIN1, SRI, SRM, SRP9, SRPRA, SRSF1, SRSF3, SRSF7, SSB, SSBP1, SSR1, STAG3, STAT1, STIP1, STMN1, STMN2, STOM, STRAP, STT3A, STX12, STX7, SUCLA2, SUCLG1, SUCLG2, SUMO2, SURF4, SWAP70, SYCE3, SYNCRIP, SYNE2, SYNPO2L, TACR2, TAGLN, TAGLN2, TALDO1, TANK, TAX1BP3, TBCA, TBCC, TCP1, TECTB, TES, TFG, TFRC, TGFB1I1, TGFBI, TGM2, THBS1, THBS3, THY1, TIMP3, TKT, TLN1, TLR7, TM9SF3, TMED10, TMED2, TMED4, TMED9, TMEM109, TMEM119, TMEM263, TMEM33, TMEM43, TMOD3, TMSB10, TMSB4X, TMTC3, TNC, TNPO1, TNXB, TOMM70, TOR1AIP1, TOR1AIP2, TP53I11, TPD52L2, TPI1, TPM1, TPM3, TPM4, TPP1, TPST2, TPT1, TRAK1, TRAM1, TRIM23, TRIM25, TRIM28, TRIM38, TRIOBP, TRIP6, TSN, TSPO, TTC21A, TTC28, TUBA1B, TUBA4A, TUBB, TUBB3, TUBB6, TUBB8, TUFM, TXN, TXNDC17, TXNDC5, TYW2, U2AF2, UBA1, UBA6, UBAP2L, UBE2I, UBE2K, UBE2L3, UBE2Z, UBR2, UCHL1, UFD1, UGDH, UGGT1, UGGT2, UGP2, UPF1, UQCRC1, UQCRC2, USP14, USP5, USP9X, UTRN, UTS2, VAPA, VARS1, VASN, VAT1, VBP1, VCL, VCP, VDAC1, VDAC2, VDAC3, VEGFA, VIM, VKORC1, VPS29, VPS35, VPS54, WARS1, WASHC4, WDFY1, WDR1, WDR11, XPNPEP1, XPO1, XRCC5, XRCC6, YAP1, YARS1, YBX1, YWHAB, YWHAE, YWHAG, YWHAH, YWHAQ, YWHAZ, ZBBX, ZC3H11D, ZDBF2, ZFR, ZNF615, ZNF708, ZNF740, ZNF850, ZYX
Column: elife-103332-supp7.xlsx-Supplementary_table_2-Unnamed_1

Paper: PMC12818869
